Paper: PMC8806269
Source: Rummagene, which extracts columns of genes from supplementary tables. Genes are given as human symbols even where the study used another organism, and not in the table's order.

Column: KBIE_12_1918538.nxml--id
Caption: Univariate Cox analysis of 110 prognostic DEGs identified nine significant genes (P < 0.05; **Table 1**)  9 genes obtained by univariate Cox analysisTREM2CXCL1KLRB1IL18RAPCXCL5ITGB6SPOCD1CXCL8CLEC5A
Genes (9): CLEC5A, CXCL1, CXCL5, CXCL8, IL18RAP, ITGB6, KLRB1, SPOCD1, TREM2
